Paper: PMC12454637
Source: Rummagene, which extracts columns of genes from supplementary tables. Genes are given as human symbols even where the study used another organism, and not in the table's order.

Column: 44276_2025_Article_175.nxml-Table_2-Parameter
Genes (45): CD44 CCND3 CD33 TFRC RUNX1 CD14 MME EZH2 CD19 IL3RA NCAM1 NOTCH1 CD8A MPO FUT4 CD68 U2AF1 MYH11 PTPRC CHD8 CD4 SF3B1 KIT PTPN11 SRP72 CD22 ASXL1 CD7 KRAS PHF6 CD2 CD38 TP53 CD34 ANPEP NF1 WT1 ASXL3 NRAS DPF1 SUZ12 ITGB3 ENO2 FCGR1A ARID1A
